Source: Rummagene, which extracts columns of genes from supplementary tables. Genes are given as human symbols even where the study used another organism, and not in the table's order.

Genes (25): ADA CSF1 TNFRSF9 IL10RB DNER PLAUR HAVCR1 VEGFA TNFRSF11B FST CCL13 LIFR ICAM2 RARRES2 CTSD CCL4 CTSZ HGF CDCP1 TEK LDLR GDF15 TREML2 TGFA IL1RN
Column: media-2.xlsx-S7_Significant_Proteins_Table-Unnamed_7
Caption: glomerular filtration rate (eGFR), a measure of renal function (N = 3,682; Fig. 2; **Table S2**)

Paper: PMC10028848
